Gene lists read by software from the paper's tables and supplementary files (Rummagene). Names were converted to human gene symbols, whatever the organism studied; row order is not kept.

Genes (15): PDP1, PDPR, PDK3, PDHX, PC, MPC1, PDK1, PDHB, PDHA1, MPC2, PDHA2, PDK2, PKLR, PDP2, PDK4
Column: JIR2020-8340329.nxml--Gene
Caption: maladjustment genes involved in pyruvate metabolism, which is located in mitochondria, as shown in **Table 2**  Related enzyme and carrier of pyruvate analyzed in this studyPDHA1PDHBPDK4PDHXMPC2PDK2PDK1PDK3MPC1PCPDP1PDPRPDHA2PDP2PKLR

Paper: PMC7439788
